Paper: PMC11926806
Gene lists read by software from the paper's tables and supplementary files (Rummagene). Names were converted to human gene symbols, whatever the organism studied; row order is not kept.

Column: fimmu-16-1535464.nxml-Table_1-Gene_signature
Genes (10): CTLA4, CXCL13, GZMB, HAVCR2, LAG3, NMB, NR3C1, PDCD1, TNFRSF9, VCAM1
